Paper: PMC12459720
Gene lists read by software from the paper's tables and supplementary files (Rummagene). Names were converted to human gene symbols, whatever the organism studied; row order is not kept.

Column: fpsyt-16-1627105.nxml-Table_1-Primer
Genes (6): DCHS1, ALDH1A2, EXT1, GAPDH, FZD2, BMP4
